Paper: PMC4083216
Source: Rummagene, which extracts columns of genes from supplementary tables. Genes are given as human symbols even where the study used another organism, and not in the table's order.

Column: BMRI2014-538564.pdf-2-Unnamed_1
Genes (5): SREBF2, INSIG1, SREBF1, SCAP, INSIG2
